Paper: PMC8151552
Gene lists read by software from the paper's tables and supplementary files (Rummagene). Names were converted to human gene symbols, whatever the organism studied; row order is not kept.

Column: jpm-11-00395.nxml--Gene
Caption: continue to be identified, however their roles in neuroblastoma remain to be fully elucidated (**Table 2**)  Frequency of notable genomic aberrations observed in neuroblastomaDiagnosisALKAmplificationARID1A/BATRXDeletionFGFR1KRASMYCNActivating mutationNF1NRASP53PTPN11TERT
Genes (10): TP53, ATRX, KRAS, PTPN11, NF1, ALK, MYCN, NRAS, TERT, FGFR1
